Paper: PMC8765545
Gene lists read by software from the paper's tables and supplementary files (Rummagene). Names were converted to human gene symbols, whatever the organism studied; row order is not kept.

Column: jir-15-267.nxml--Gene_Symbol
Caption: NM_002538 was downregulated to the greatest extent with an FC of 11.41218 (Figure 3B, **Table 3**)  The Top 10 Up- and Downregulated mRNAs in the CSU Group Compared with the Control GroupSIGLEC10LARP4BMASP1SSH1CPNE8EFHBLPCAT2SCARF1AK055145H6PDOCLNCT47A6CT47B1LAMB1VCX3BINHBAPLS3GPAT2GAGE12FCSAG1
Genes (19): LPCAT2 GAGE12F CT47B1 INHBA MASP1 CPNE8 LARP4B LAMB1 PLS3 SCARF1 SSH1 VCX3B CSAG1 H6PD GPAT2 OCLN SIGLEC10 EFHB CT47A6
